Gene lists read by software from the paper's tables and supplementary files (Rummagene). Names were converted to human gene symbols, whatever the organism studied; row order is not kept.

Genes (5): HMOX1, TNFRSF11B, HMGB1, BGLAP, TNFSF11
Column: OMCL2019-1703709.nxml--Gene
Caption: HMGB1, RAGE, heme oxygenase-1, Runx2, ALP, OCN, OPG, RANKL, and β-actin are listed in **Table 1**  Primer sequences for real-time qPCR analysis of the mRNA expressionHMGB1RAGEHO-1OPGRANKLALPRunx2OCNβ-Actin

Paper: PMC6939424
